Paper: PMC12520812
Source: Rummagene, which extracts columns of genes from supplementary tables. Genes are given as human symbols even where the study used another organism, and not in the table's order.

Column: MI2025-4374164.nxml-Table_2-Gene_name
Genes (10): ACSL4, ATP7A, DLAT, FDX1, GAPDH, LIAS, PTGS2, SLC31A1, SLC7A11, VDR
